Gene lists read by software from the paper's tables and supplementary files (Rummagene). Names were converted to human gene symbols, whatever the organism studied; row order is not kept.

Genes (5): CR1 G6PD HBB PKLR SLC4A1
Column: MRT2010-973094.nxml--Gene_affected
Caption: the red cell glycophorins (GYP), band 3, duffy negative, CR1 variants, and ABO group (**Table 2**)  Red blood cell polymorphisms and mechanism of protection against severe malariaFYGYP CSLC4A1CR1ABO GlycosylTG6PDPKLRHBBHBA1/HBA2

Paper: PMC3277829
